Paper: PMC9266609
Source: Rummagene, which extracts columns of genes from supplementary tables. Genes are given as human symbols even where the study used another organism, and not in the table's order.

Column: MGG3-10-e1968-s001.xlsx-Sheet1-gene
Caption: HGMD, ClinVar, MalaCards, and NCBI databases, a list of which is presented in Table **S1**  Table S1  Click here for additional data file
Genes (92): GLI2, PITX1, IFT38, BBS9, EVC2, MKS1, IFT122, GLI3, FGF4, DHCR7, GLI1, PDPR, TMEM237, BRCA2, PTCH1, KIF7, OFD1, TMEM138, KIF3B, CUX1, IFT74, SLC25A21, PHOX2A, EBP, IFT52, SMO, FGFR2, MEGF8, DYNC2LI1, CEP120, WDPCP, CEP290, ARMC9, HOXD13, HOXA13, BBS5, SUFU, IFT81, BMP4, AKT3, LBR, TWIST1, TMEM231, ZNF141, BBS10, ZFP57, IFT43, GDF6, PRRX1, CIBAR1, CILK1, B9D1, CPLANE1, ROR2, NPHP3, EFNB1, TMEM216, TCTN3, LMBR1, TTC21B, CEP41, INPP5E, DACH1, TRAPPC6A, RPGRIP1L, BBS1, IFT80, EVC, ETV2, HYLS1, TBC1D32, CFAP418, KIAA0825, TTC8, MAP3K20, MKKS, IQCE, TMEM67, DYNC2H1, IFT27, TCTN2, CC2D2A, NEK1, TMEM107, SHH, IFT172, MIPOL1, PRRX2, HAND2, CCND2, B9D2, IHH
